Paper: PMC7931545
Gene lists read by software from the paper's tables and supplementary files (Rummagene). Names were converted to human gene symbols, whatever the organism studied; row order is not kept.

Column: 12968_2021_718_MOESM2_ESM.docx-0-GENE
Caption: The mean age of the 133 participants was 58 ± 13 years, and 35 (**2**)  Additional file 2: Table S1. Nonsynonymous variants in the 33 sarcomere associated genes classified according to the refined American College of Medical Genetics and Genomics (ACMG) standards and guidelines for inherited cardiac conditions. Table S2. Likely pathogenic or Pathogenic variants in the 6 non-sarcomere genes and the 44 mitochondria-related nuclear gene. Table S3. Mitochondrial DNA mutations upto probably damaging. Table S4. Comparisons of cardiac magnetic resonance imaging findings between the patients with and without any sarcomere variants of uncertain significance within patients without any pathogenic or likely pathogenic sarcomere gene variants
Genes (21): ACTC1, ACTN2, ANKRD1, BAG3, FHL1, JPH2, MYBPC3, MYH6, MYH7, MYO6, MYOM1, MYPN, NEXN, OBSCN, RYR2, TCAP, TNNC1, TNNI3, TPM1, TTN, VCL

Column: 12968_2021_718_MOESM2_ESM.docx-1-GENE
Genes (5): AARS2, ACADVL, GTPBP3, LRPPRC, PCCB

Column: 12968_2021_718_MOESM2_ESM.docx-2-Gene
Genes (7): MT-ATP6, MT-ATP8, MT-CO1, MT-CO2, MT-CYB, MT-ND5, MT-ND6
